Gene lists read by software from the paper's tables and supplementary files (Rummagene). Names were converted to human gene symbols, whatever the organism studied; row order is not kept.

Genes (8): ATG5, ULK1, GBF1, WIPI2, STING1, SEC24C, TBK1, PIK3C3
Column: NIHMS1829177-supplement-Supplementary_Information_including_tables.docx-1-Genes
Caption: is required for cGAMP-induced autophagy (Extended Data Fig. 1d–1l; Supplementary Videos 2 and 3; **Supplementary Information**)

Genes (8): SAR1A, ARF6, ARF1, SEC24C, ARF4, ARF3, ARF5, STING1
Column: NIHMS1829177-supplement-Supplementary_Information_including_tables.docx-2-Genes
Caption: is required for cGAMP-induced autophagy (Extended Data Fig. 1d–1l; Supplementary Videos 2 and 3; **Supplementary Information**)

Paper: PMC9417302
